Paper: PMC3745277
Gene lists read by software from the paper's tables and supplementary files (Rummagene). Names were converted to human gene symbols, whatever the organism studied; row order is not kept.

Column: v1.xml-Table_1-Unnamed_0
Genes (10): CYB5A GFPT1 KIFBP LMO2 MT1E PARP1 SLC11A2 SLC39A1 SMARCD1 STMN1
